Source: Rummagene, which extracts columns of genes from supplementary tables. Genes are given as human symbols even where the study used another organism, and not in the table's order.

Genes (12): ZEB2, CHD2, UBE3A, SOX10, SCN2A, ATP1A3, FOXG1, KCNQ2, SYNGAP1, KCNT1, SHANK3, AKT3
Column: 13023_2020_1599_MOESM7_ESM.docx-0-Gene_symbol
Caption: XLID genes in this study have related case reports on germline mosaicism (Additional file **7**)  Additional file 7: S5. REViGO tree analysis of GO terms obtained with DAVID

Genes (7): DDX3X, ATRX, PCDH19, WDR45, SMC1A, IDS, DCX
Column: 13023_2020_1599_MOESM7_ESM.docx-1-Gene_symbol
Caption: XLID genes in this study have related case reports on germline mosaicism (Additional file **7**)  Additional file 7: S5. REViGO tree analysis of GO terms obtained with DAVID

Genes (58): SMC1A, DDC, DNM1, HEXA, DOCK6, SHANK3, DDX3X, AKT3, CHAMP1, GATAD2B, GRIN2B, GCDH, HEXB, POLR1C, ERCC8, AFG2A, GNB5, GFM1, STXBP1, POMGNT1, DEAF1, IDS, GJC2, NAA15, TTI2, PCDH19, DIAPH1, QDPR, SCN2A, SYNGAP1, IQSEC2, ATP1A3, GALC, FOXG1, KCNT1, GAMT, POMT2, CRPPA, LRPPRC, CHD2, KCNB1, SOX10, FARS2, WDR45, ATRX, XPA, SLC9A6, KCNQ2, ALG1, ZEB2, GLB1, CPLANE1, PAFAH1B1, ARV1, PURA, TCF4, GFAP, ATP7A
Column: 13023_2020_1599_MOESM3_ESM.xlsx-Sheet4-Unnamed_1
Caption: Among the 81 subjects, **3**  Additional file 3: S2. Clinical characteristics

Genes (57): SOX10, TTI2, POLR1C, SCN2A, CPLANE1, GNB5, AKT3, HEXB, GRIN2B, KCNT1, IDS, AFG2A, ATP7A, WDR45, ERCC8, STXBP1, GJC2, TCF4, GFAP, POMT2, ARV1, GAMT, SHANK3, PAFAH1B1, PCDH19, LRPPRC, GALC, KCNQ2, DOCK6, GFM1, IQSEC2, SMC1A, HEXA, DIAPH1, DDX3X, NAA15, GCDH, DNM1, ATRX, DEAF1, CHAMP1, CHD2, FARS2, SYNGAP1, GLB1, FOXG1, ATP1A3, ALG1, SLC9A6, PURA, POMGNT1, XPA, CRPPA, ZEB2, QDPR, KCNB1, GATAD2B
Column: 13023_2020_1599_MOESM4_ESM.xlsx-Sheet3-Unnamed_1
Caption: included in the calculation. The results are presented in Table 8 and Additional file **4**  Additional file 4: S3. Variant spectrum and interpretation

Genes (25): DOCK6, ATP1A3, SHANK3, PAFAH1B1, ATRX, ARV1, CPLANE1, DIAPH1, ALG1, CHAMP1, STXBP1, KCNQ2, GLB1, IDS, HEXB, FOXG1, PURA, TTI2, GAMT, GATAD2B, XPA, GFM1, QDPR, POMGNT1, PCDH19
Column: 13023_2020_1599_MOESM6_ESM.xlsx-Sheet4-Unnamed_1
Caption: index patient in the fetal period. As demonstrated in Table 9 and Additional file **6**  Additional file 6: S4. Prenatal diagnosis

Genes (6): FARS2, CRPPA, ZEB2, CHAMP1, GFAP, AFG2A
Column: 13023_2020_Article_1599.nxml--Gene
Caption: (10/80) of patients had abnormal prenatal ultrasound findings. (The details are listed in Table **7**)  Abnormalities of antenatal ultrasound in 10 patientsDDX3X, PMM2CHAMP1GFAPCPLANE1, DOCK6SPATA5ISPDZEB2FARS2

Paper: PMC7656751
